Paper: PMC6170747
Source: Rummagene, which extracts columns of genes from supplementary tables. Genes are given as human symbols even where the study used another organism, and not in the table's order.

Column: v1.xml-Table_1-Gene
Genes (13): ALS2, C9orf72, CHMP2B, FIG4, FUS, OPTN, PFN1, SOD1, TARDBP, TBK1, UBQLN2, VAPB, VCP
